Source: Rummagene, which extracts columns of genes from supplementary tables. Genes are given as human symbols even where the study used another organism, and not in the table's order.

Genes (1153): AAAS ABCD3 ABCE1 ABCF1 ABCF2 ABCF3 ACACA ACIN1 ACLY ACO2 ACOT9 ACP1 ACSL3 ACTB ACTL6A ACTR1A ACTR2 ACTR3 ADD3 ADH7 ADSL AFG2A AGK AGL AGO1 AGO2 AGO3 AGPS AHCTF1 AHCY AHSA1 AIFM1 AIMP1 AK2 AKR1B1 AKR1B10 ALB ALDH18A1 ALDH3A2 ALDH9A1 ALDOA ALG8 AMFR AMPD2 ANAPC4 ANKFY1 ANKHD1 ANXA2 ANXA7 AP1G1 AP2A1 AP2B1 AP2M1 AP2S1 APBB1 APOBEC3B APRT ARCN1 ARF3 ARHGDIA ARID1A ARIH1 ARPC1B ART4 ASH2L ASNS ATAD1 ATAD3B ATG9A ATP13A1 ATP1A1 ATP5F1A ATP5F1B ATP5PD ATP6V1A ATP6V1B2 ATXN2L AUP1 B3GALNT2 B4GALT3 BAG2 BAG4 BAG6 BAZ1A BCKDK BCLAF1 BFAR BMP1 BOLA2 BOP1 BRIX1 BUB3 BUD31 BZW1 C11orf98 C1QBP C1orf167 CAD CALR CAND1 CANT1 CANX CAPRIN1 CAPZB CARM1 CASC3 CBX3 CCDC47 CCS CCT3 CCT4 CCT5 CCT6A CCT7 CCT8 CD2BP2 CDC37 CDC40 CDC5L CDCA2 CDK1 CDK11A CDK7 CDKN2A CELSR3 CEP85 CEPT1 CGNL1 CHERP CHM CHMP1A CIP2A CKB CKMT1A CLIC1 CLK4 CLTA CLTC CLTCL1 CLUH CMSS1 CNBP CNOT1 COA7 COASY COPA COPB1 COPG1 COPS7A COX7A2 CPOX CPSF1 CPSF2 CPSF6 CRKL CRNKL1 CS CSDE1 CSE1L CSK CSNK1A1 CSNK2A2 CSNK2B CSTB CTBP2 CUL1 CUL3 CYB5R1 CYB5R3 CYFIP2 DAP3 DARS1 DARS2 DAXX DAZAP1 DBN1 DCD DCTPP1 DDB1 DDOST DDX1 DDX17 DDX18 DDX20 DDX21 DDX27 DDX39A DDX3X DDX41 DDX49 DDX5 DDX51 DDX54 DDX6 DERL1 DGCR8 DHCR7 DHX15 DHX30 DHX36 DHX57 DHX9 DIS3 DISP1 DKC1 DLAT DLG3 DLST DNAJA1 DNAJA3 DNAJB11 DNAJB4 DNAJB6 DNAJC11 DNAJC16 DNAJC3 DNHD1 DNM1L DNMT1 DPF2 DPYSL2 DRG1 DSP DUS2 DYNC1H1 DYNLL2 EEF1A1 EEF1G EEF2 EFTUD2 EIF2S1 EIF2S2 EIF2S3 EIF3A EIF3B EIF3CL EIF3D EIF3E EIF3H EIF3K EIF3L EIF4A1 EIF4A3 EIF4G1 EIF4G2 EIF5A EIF5B ELAVL1 ELAVL2 ELP3 EMD EML4 ENO1 EPRS1 ERH ERLIN1 ERLIN2 ERP29 ERP44 ESD ESYT1 ETFA EWSR1 EXD2 FAF2 FAM120A FAM168A FAM168B FAR1 FARSA FARSB FASN FAU FBL FBLL1 FBXO7 FDXR FIP1L1 FKBP4 FKBP8 FMR1 FTSJ3 FUBP1 FUBP3 FUCA1 FUS FXR1 FXR2 G3BP1 G3BP2 G6PD GAA GADD45GIP1 GAK GANAB GAPDH GAR1 GARS1 GART GC GCN1 GDI1 GEMIN2 GEMIN4 GEMIN5 GEMIN7 GET3 GFPT1 GLDC GLT8D1 GLUD1 GMFB GNAS GNL2 GNL3 GPAM GPATCH4 GPS1 GPX3 GPX8 GRB2 GRM1 GRPEL1 GRSF1 GRWD1 GSTM2 GSTM3 GTF2I GTF2IRD1 GTF3C5 GTPBP4 GYS1 H1-0 H1-10 H1-3 H2AC20 H2AC6 H2AZ2 H2BC21 H3-3A H3-7 H4C1 HACD3 HADHB HAPLN1 HAT1 HBD HDAC1 HEATR1 HERC5 HFE HINT1 HK1 HLA-B HM13 HMGB1 HMGCL HMGN2 HNRNPA0 HNRNPA1 HNRNPA2B1 HNRNPA3 HNRNPAB HNRNPC HNRNPD HNRNPDL HNRNPF HNRNPH1 HNRNPH2 HNRNPH3 HNRNPK HNRNPL HNRNPM HNRNPR HNRNPU HNRNPUL1 HNRNPUL2 HPF1 HPRT1 HRNR HSD17B10 HSD17B12 HSD17B4 HSDL2 HSP90AA1 HSP90AB1 HSP90B1 HSPA1B HSPA5 HSPA8 HSPA9 HSPD1 HTRA2 HUWE1 HYOU1 IARS1 IARS2 IDH2 IDI1 IFIT1 IGF2BP1 IGF2BP2 IGF2BP3 ILF2 ILF3 ILK IMMT IMPA1 IMPDH1 IMPDH2 INCENP IPO11 IPO5 IPO7 IPO9 IRS4 ITCH ITGA10 ITPR3 ITPRIP IVNS1ABP JUP KARS1 KBTBD3 KDM5C KHDRBS1 KHDRBS3 KHSRP KIF11 KIF22 KIF5A KLHL12 KLHL14 KPNA1 KPNA2 KPNA3 KPNA6 KPNB1 KRR1 KRT1 KRT10 KRT14 KRT16 KRT2 KRT5 KRT6B KRT9 LAP3 LARP1 LARP4 LARS1 LDHA LDHAL6B LDHB LGALS3BP LIN28B LMNB1 LONP1 LOX LPCAT1 LPCAT2 LRPPRC LRRC40 LRRC47 LRRC59 LSM4 LYAR MACROH2A1 MAD2L1 MAGEB2 MAGED1 MAGOH MAK16 MAP2K2 MAP4 MAP4K4 MAPK1 MAPK15 MARS1 MAT2A MATR3 MBOAT7 MCM2 MCM3 MCM5 MCM6 MCM7 MCRIP1 MCU MDH2 MED23 MEMO1 METTL17 MFN2 MGAT1 MIA3 MKRN2 MMP2 MOGS MOV10 MPC2 MPDU1 MPP1 MRI1 MRM3 MRPL1 MRPL10 MRPL11 MRPL13 MRPL14 MRPL15 MRPL16 MRPL17 MRPL19 MRPL21 MRPL22 MRPL23 MRPL24 MRPL27 MRPL28 MRPL3 MRPL35 MRPL37 MRPL38 MRPL39 MRPL40 MRPL41 MRPL45 MRPL49 MRPL50 MRPL51 MRPL54 MRPL55 MRPL9 MRPS10 MRPS11 MRPS14 MRPS16 MRPS18A MRPS18B MRPS2 MRPS22 MRPS23 MRPS24 MRPS25 MRPS26 MRPS27 MRPS28 MRPS31 MRPS33 MRPS34 MRPS35 MRPS5 MRPS6 MRPS7 MRPS9 MRTO4 MSI1 MT-ATP8 MT-CO2 MTA2 MTAP MTCH2 MTHFD1 MTHFD1L MTREX MVP MYBBP1A MYG1 MYH10 MYH14 MYH9 MYL6 MYL9 MYO1B MYO1C MYO1D MYO6 NAA15 NACA NAMPT NAT10 NCAPD2 NCAPD3 NCAPG NCAPG2 NCBP1 NCBP2 NDUFA10 NDUFA5 NDUFA9 NDUFV2 NEDD8 NEMP1 NHLRC2 NHP2 NIFK NIPSNAP1 NKAP NKRF NME2 NOB1 NOC2L NOC3L NOL6 NOLC1 NOMO2 NONO NOP16 NOP2 NOP56 NOP58 NPM1 NSFL1C NSUN2 NSUN4 NTMT1 NUCLEOLIN NUDT16L1 NUDT21 NUP133 NUP155 NUP160 NUP188 NUP205 NUP50 NUP54 NUP88 NUP93 NUP98 NXF1 OASL OAT OBSL1 OLA1 OS9 P2RX3 P4HB PA2G4 PABPC1 PABPC4 PABPN1 PAFAH1B3 PAICS PAIP2 PARK7 PARN PARP1 PAXBP1 PCBP1 PCBP2 PCK2 PCLO PCMT1 PCNA PDCD11 PDCD6 PDCD6IP PDHA1 PDHB PDIA3 PDIA4 PDIA6 PFN1 PGAM4 PGAM5 PGD PGK2 PGP PHB1 PHB2 PHF6 PHGDH PHKG1 PIGU PKLR PKM PLBD2 PLCG2 PLD4 PLEC PLK1 PLOD1 PMPCB PMVK PNN PNPT1 POFUT2 POLDIP2 POLR1B POLR2B POLR2C POLR2E POLR2G POLR2L POLR3A PPA1 PPAN PPARD PPIAL4C PPIB PPP1CA PPP2R1A PPP3CB PPP5C PRDX1 PRDX2 PRDX3 PRDX4 PRDX6 PREP PRKACA PRKDC PRKRA PRMT1 PRMT5 PRP4K PRPF19 PRPF38B PRPF39 PRPF40A PRPF8 PRPS1 PRPSAP1 PRPSAP2 PRR3 PSAP PSIP1 PSMA1 PSMA7 PSMB4 PSMB6 PSMC1 PSMC2 PSMC3 PSMC4 PSMC5 PSMC6 PSMD1 PSMD12 PSMD13 PSMD14 PSMD2 PSMD3 PSMD7 PSMD8 PSPC1 PTBP1 PTCD1 PTCD3 PTGR3 PTPA PTPMT1 PUF60 PURA PWP2 PYGB PYGL PYGM QARS1 QNG1 QPCT QPCTL RAB10 RAB18 RAB1B RAB23 RAB2A RAB4A RAB6C RABL3 RAC3 RACK1 RALY RAN RANBP2 RANBP6 RARS1 RBBP4 RBBP6 RBBP7 RBFOX3 RBM12B RBM14 RBM17 RBM22 RBM25 RBM28 RBM34 RBM45 RBM4B RBM7 RBM8A RBMS1 RBMX RBMXL1 RCC2 RCN2 RDX RHBDD3 RHOC RHOT2 RNMT RNPS1 RP9 RPAP1 RPF2 RPL10 RPL10A RPL11 RPL12 RPL13 RPL13A RPL14 RPL15 RPL17 RPL18 RPL18A RPL19 RPL21 RPL22 RPL22L1 RPL23 RPL23A RPL24 RPL26 RPL26L1 RPL27 RPL27A RPL28 RPL29 RPL3 RPL30 RPL31 RPL32 RPL34 RPL35 RPL35A RPL36AL RPL37 RPL37A RPL38 RPL4 RPL5 RPL6 RPL7 RPL7A RPL7L1 RPL8 RPLP0 RPLP1 RPLP2 RPN1 RPN2 RPS11 RPS12 RPS13 RPS14 RPS15A RPS16 RPS17 RPS18 RPS19 RPS2 RPS20 RPS21 RPS23 RPS24 RPS26 RPS27 RPS28 RPS3 RPS3A RPS4X RPS5 RPS6 RPS7 RPS8 RPS9 RPSA RRBP1 RRN3 RRP1 RRP12 RRP1B RRS1 RSL1D1 RTCB RTN3 RTRAF RUVBL1 RUVBL2 RYR1 SACM1L SAFB SAFB2 SARS1 SART3 SBDS SCFD1 SDF2L1 SDHA SEC16A SEC23A SEC23B SEC23IP SEC24A SEC24B SEC24C SEC24D SEPTIN2 SEPTIN9 SERBP1 SERPINH1 SESN2 SF1 SF3A1 SF3A3 SF3B1 SF3B2 SF3B3 SFPQ SFXN1 SGK1 SH3PXD2A SHMT1 SHMT2 SIM1 SKP1 SLC16A1 SLC1A5 SLC25A12 SLC25A24 SLC25A3 SLC25A5 SLC25A6 SLC2A3 SLC2A5 SMARCA4 SMARCA5 SMARCB1 SMARCC1 SMARCC2 SMARCD2 SMARCD3 SMARCE1 SMC1A SMC2 SMC3 SMG9 SMN1 SND1 SNRNP200 SNRNP70 SNRPA SNRPA1 SNRPB SNRPB2 SNRPD1 SNRPD2 SNRPD3 SNRPE SNRPF SNRPG SNU13 SNW1 SNX3 SNX9 SON SPACA6 SPTBN1 SPTLC1 SPTLC2 SRM SRPK2 SRRM1 SRRM2 SRSF1 SRSF10 SRSF2 SRSF3 SRSF4 SRSF5 SRSF6 SRSF7 SRSF9 SSB SSBP1 SSR4 SSRP1 STATH STAU1 STAU2 STIM1 STK25 STOML2 STON2 STRBP STT3A STUB1 STXBP3 SUCLG1 SUMF2 SUPT16H SUPV3L1 SURF4 SYMPK SYNCRIP TACC3 TAF15 TAF9B TALDO1 TARDBP TARS1 TARS2 TCERG1 TCOF1 TCP1 TDRKH TECR TELO2 TF TFG THOC2 TIA1 TIAL1 TJP1 TKT TMA16 TMC1 TMCO1 TMED2 TMEM11 TMEM214 TMEM263 TMEM33 TMEM97 TMOD3 TNPO1 TNPO3 TNRC6A TNRC6B TNRC6C TOE1 TOLLIP TOMM22 TOMM70 TOP1 TOP2A TOR1AIP2 TP53 TPI1 TPM4 TPP1 TPP2 TRA2A TRA2B TRABD TRAFD1 TRAP1 TRAPPC4 TRIM21 TRIM25 TRIM27 TRIM28 TRMT10C TRNAU1AP TSLIG3A TSR1 TSSK4 TTLL12 TUBA1A TUBA4A TUBB2A TUBB4A TUBGCP2 TUFM TXN TXNDC5 U2AF1 U2AF2 U2SURP UBA1 UBA52 UBE2D3 UBE2M UBL4A UBR5 UBTF UGGT1 UPF1 UPF3B UQCRC1 UQCRC2 USP14 USP24 USP39 USP5 USP9Y UTP15 UTP18 UTP25 UTP4 VAPA VARS1 VBP1 VCP VDAC1 VDAC2 VDAC3 VIM VPS25 VPS29 VPS4B VRK2 WDR1 WDR33 WDR36 WDR5 WDR6 WDR75 WDR77 WFS1 WRNIP1 XPNPEP3 XPO1 XPOT XRCC5 XRCC6 XRN2 YARS1 YARS2 YBX1 YBX3 YIPF5 YLPM1 YTHDC1 YTHDC2 YTHDF3 YWHAE ZC3H4 ZC3HAV1 ZCCHC17 ZCCHC3 ZCCHC8 ZFP36L2 ZFR ZMYM3 ZNF251 ZNF326 ZNF365 ZNF768 ZNRD2
Column: cir-24-1011_supplementary_table_4_suppst4.xlsx-Proteins-Gene; cir-24-1011_supplementary_table_4_suppst4.xlsx-Proteins-Gene_1

Paper: PMC12670071
